Source: Rummagene, which extracts columns of genes from supplementary tables. Genes are given as human symbols even where the study used another organism, and not in the table's order.

Genes (128): CEP164, IFIT2, ZCRB1, FCGR3A, CNOT1, PITRM1, TOMM40, METTL25B, PDCD11, RASSF7, SH3KBP1, DIP2B, UBE2L6, DPH7, TRIM22, PDCD5, MX2, CACNB3, EWSR1, NTN1, EIF5B, CD99, FGFR1OP2, DTX3L, ITGA3, SUPT16H, GLUL, IFI44L, SV2C, SH2B2, MAN1B1, ABCF2, DDX60, PCDHAC2, CCR1, USP43, FXR2, SDF2L1, OASL, ISG15, TMX2, CLYBL, ZNF513, CTSH, BLCAP, KAT6A, STAT3, ERMARD, SYTL1, MPHOSPH10, BICD1, OAS2, SEMA7A, SNW1, AURKAIP1, AIM2, QKI, ADAR, IFITM1, RNF122, RNF44, LAMP2, P2RY10, IFI27L1, NBPF11, UQCRC1, D2HGDH, BCAP31, CNR2, UBE2W, PSEN1, ZMIZ1, PIGU, NUP85, NCOA4, IFIH1, GPR171, MAP2K4, FAHD2A, GOLGA6L9, RIGI, PDAP1, EPB41, SIRPD, CYSLTR1, BACH1, IFIT1, F12, HMBS, WDR13, ITGAL, PARP14, ELMO1, NMT2, KRTCAP3, ALKBH3, IFIT3, ALKBH4, SDF4, FPGS, ITPA, NOC4L, AGA, GBP1, PAK2, EIF3G, PSMC5, HACL2, SNRPA1, FAR2, SEH1L, GZF1, TP53I3, TRAP1, CMSS1, ABCB6, PIAS1, RSAD2, PIGT, TARBP1, TRIM21, MYL5, COL6A1, GIMAP4, NEK8, TMOD2, CLEC9A, TIFAB
Column: jiaf374_supplementary_data.docx-5-Gene

Genes (24): IFITM1, UBE2W, DDX60, STAT3, DTX3L, PARP14, MX2, RIGI, PIAS1, IFIT1, TRIM21, IFIH1, RSAD2, UBE2L6, OAS2, AIM2, GBP1, IFIT3, TRIM22, IFI44L, OASL, IFIT2, ADAR, ISG15
Column: jiaf374_supplementary_data.docx-6-Unnamed_0; jiaf374_supplementary_data.docx-7-Gene; jiaf374_supplementary_data.docx-8-; jiaf374_supplementary_data.docx-9-Gene

Paper: PMC12718006
